Paper: PMC12580880 (part 12 of 20)
Source: Rummagene, which extracts columns of genes from supplementary tables. Genes are given as human symbols even where the study used another organism, and not in the table's order.

Column: CAS-116-3066-s010.xlsx-Skin_up-Skin_M_500
Genes (125): ACTR8 AMY2B ANGEL2 ANKHD1 ANKRA2 ARID4A BLTP1 C2orf92 CCDC112 CCDC117 CCDC51 CD46 CDC16 CEP95 DICER1 DMXL1 DNAJB14 DNAJC17 ERCC5 ERMARD ERVMER34-1 ETAA1 ETNK1 EXOC1 FAM199X FAM76B FAM91A1 FCHO2 G2E3 GPATCH2L GXYLT1 HAUS3 HESX1 HNRNPH1 HSD17B3 HTATSF1 INO80D IPCEF1 KRR1 L3HYPDH LARP7 LEMD3 LRRCC1 MAP3K2 MARCHF6 MED9 MIB1 MIER1 MOB1B MON2 MRE11 MTR MYSM1 NKTR NR2C2 NUDT12 ODR4 OGA OGFRL1 PAQR3 PEX1 PHF10 PHIP PIK3CA PIKFYVE PJVK PKN2 POLR3F POU2F1 PPFIA1 PPP2R5C PPWD1 PRP4K PRPF38B RAB22A RBBP6 RBM25 RBM26 RC3H1 RC3H2 RCOR3 SAYSD1 SCML1 SEL1L SEPSECS SETD7 SF3B1 SLC25A36 SLC2A13 SMC5 SREK1 SRSF10 SRSF11 SRSF5 STX7 SUN1 TADA1 TAPT1 TBC1D32 TENT2 TMED8 TMEM41B TNPO1 TNRC6A TRIM33 TSLIG2 TTC17 UFL1 UPF3A USP16 USP24 WRN XPO4 YPEL2 ZDHHC6 ZKSCAN8 ZMYM2 ZMYM6 ZNF224 ZNF266 ZNF451 ZNF487 ZNF529 ZNF791 ZNF880

Column: CAS-116-3066-s010.xlsx-Skin_up-Skin_M_706
Genes (33): BBS7 CASP8AP2 CEP192 CEP97 CHM CSPP1 DCPH1 EDEM3 EPC2 ERCC6L2 FRA10AC1 GULP1 HACE1 INTS6 LIN52 MANEA MTIF3 NEK4 PCMTD1 RB1 RBM41 RESF1 SACM1L SMARCA5 THAP1 TRIP11 TTF1 UBXN2B ZFX ZFYVE16 ZNF181 ZNF322 ZNF555

Column: CAS-116-3066-s010.xlsx-Skin_down-Skin_M_1100
Genes (15): AREL1 BLTP2 COG8 EXTL3 HDAC4 IPO9 MFHAS1 MTF1 MTOR OPA3 POLR3H RGP1 STIMATE TXLNA ZBED4

Column: CAS-116-3066-s010.xlsx-Skin_down-Skin_M_1145
Genes (28): BEND3 CDKN2C CTU2 CYP27B1 DPH2 E2F4 FTSJ1 IFRD2 MIIP MRPS17 NAT9 NOP16 NOP2 NSUN2 PCYOX1 PDCD2L POLR1C POP1 RRP1B SRA1 SRSF2 TAP2 TOMM40L TRAF3 TRMT61A UBE2G2 URB2 USP36

Column: CAS-116-3066-s010.xlsx-Skin_down-Skin_M_1178
Genes (80): ABT1 ACCS ALYREF ANKAR ARPC5L ASCC2 CDK16 CERS5 CHD7 CNOT9 DDX28 DGUOK DZANK1 EIF4A3 EIF5A FAM161A FJX1 HNRNPAB HNRNPL IFT81 IMP3 MACROH2A1 MAP2K3 MED19 MPDU1 MRPL14 MRPL17 MRPS16 MTA2 NHP2 NSFL1C NUP188 NUTF2 PA2G4 PFN1 PGAM5 PITHD1 POLR1G POR PPIA PPP4C PRELID1 PRMT1 PSMB2 PSMB3 PSMB5 PSMB6 PSMC3 PSMC4 PSMD8 PTBP1 PUF60 R3HDM4 RAB5IF RFC2 RNPS1 RPUSD2 RTTN SLC25A22 SLC50A1 SNRPB SNU13 SRSF9 SSRP1 STOML2 SYNGR2 THOC6 TMEM147 TOMM22 TRIM52 TTC21A TTC21B TXNL4A UBE2L3 UQCC4 WDSUB1 ZNF302 ZNF559 ZNF584 ZNF84

Column: CAS-116-3066-s010.xlsx-Skin_down-Skin_M_1362
Genes (15): AGRN ANKRD40 BIK BNC1 CSRNP2 DEPDC7 DSG3 EHF IRX2 KIAA1217 KRT14 KRT5 NTF4 PTK7 RNF41

Column: CAS-116-3066-s010.xlsx-Skin_down-Skin_M_1377
Genes (33): ARHGAP32 B3GALNT2 B4GALNT3 C6orf132 CBX4 CD164L2 CELSR1 CRTAM CYB561 DAPL1 E2F2 EFNA3 EFNA4 HES2 HMG20B IFFO2 IRX4 ITGB4 KRT222 LRRC8E MAFB MICAL2 PKP1 PKP3 PPP1R13L PSD4 RAB39B SACK1G TENT5B TNS4 TRIM29 ZNF516 ZNF750

Column: CAS-116-3066-s010.xlsx-Skin_down-Skin_M_1388
Genes (24): ATF6 ATP6V1B2 CSNK2A1 DYM EXOC2 GAR1 GIGYF2 HHIPL2 KAT6A KDM5B MAP3K5 MAPK14 MKRN1 NBR1 OSBP POLN RAB3GAP1 SRP68 TMEM41A TOR1AIP2 UBE2G1 USP10 VAMP1 XPO7

Column: CAS-116-3066-s010.xlsx-Skin_down-Skin_M_154
Genes (126): ACACA ACLY AMER1 ANKRD52 AP3D1 AREL1 ARHGEF11 ASXL2 BAHD1 BLTP2 BTBD7 C11orf65 C8orf33 CBL CDC42BPB CFAP20 CIC CMC1 CMTM4 COG8 CRAMP1 CSNK1D DCAF11 DCP1A DNAJC14 DNAJC5 DSTYK EP400 EXTL3 FLNB FOXK1 GOSR1 GPR107 HDAC4 HERC2 HIRA IGF1R IL17RA IP6K1 IPO9 IRAK1 KCTD2 KLHDC10 LRRC20 LUC7L2 LZTS2 MAML1 METTL16 METTL23 MFHAS1 MGRN1 MICAL3 MT-ATP6 MT-ATP8 MT-CO1 MT-CO2 MT-CO3 MT-CYB MT-ND1 MT-ND2 MT-ND3 MT-ND4 MT-ND4L MT-ND5 MT-ND6 MTF1 MTOR MTSS2 NAA60 NCOR2 NDST1 NMT1 NSD1 OPA3 PANK2 PCDHGC4 PDPK1 PEDS1-UBE2V1 POLDIP3 POLR3H PON2 PORCN PRKAR2A PRKCA PRRC2B PTPA RAI1 REPIN1 RGP1 RNF24 SBNO1 SEC24C SEMA4C SETD1B SKI SLC7A1 SMARCC2 SMC1A SNX19 SNX30 SOCS7 SON SRCAP SREBF1 STIMATE SYNGAP1 TEP1 TEX261 TMPPE TNRC18 TOB2 TRAPPC10 TRPC4AP TSPAN9 TXLNA UBN1 UCK2 UGGT1 URGCP WASF2 WDR5 YKT6 ZBED4 ZMIZ1 ZNF592 ZNF805

Column: CAS-116-3066-s010.xlsx-Skin_down-Skin_M_171
Genes (82): AATF ABCF3 ABRAXAS1 ACTR1A AKT2 AP2A1 AP4B1 ATG101 ATG9A ATP6AP1 ATP6V0B ATP6V0C ATP6V0D1 BAG6 BCKDK BSDC1 C6orf47 CAMTA2 CASTOR2 CCDC9 CLPTM1 CTDNEP1 DAXX DCBLD2 DCTN2 ELL EPS15L1 FAIM FOXO4 GET3 GPKOW GSK3A GTPBP1 IFT88 ILRUN INPP5K INTS5 KCNJ11 KEAP1 KIF1C KLRF1 KPNA6 LXN MED26 MLX MPV17L2 NAPA NCKIPSD NRBP1 NTMT1 NUDCD3 PFN4 PHF13 PINK1 PMS1 PRCC PRPF3 PSEN2 PTDSS1 RMC1 RNASEK RNF10 ROM1 RPGRIP1 RUBCN SEC13 SMAP2 STX5 TATDN3 TBC1D10B TBC1D25 TBL1X TMEM115 TMEM67 UBE2M UBE2R2 USP39 VPS72 WDTC1 ZBTB7A ZNF396 ZNF672

Column: CAS-116-3066-s010.xlsx-Skin_down-Skin_M_182
Genes (16): ALKBH5 AP1M1 AP2M1 CARM1 DCTN1 DYNLL2 FOXRED2 HDLBP NFE2L1 PCDHGC3 PPP1R9B PRKACA SH3PXD2A SIRPA SPRYD3 TMEM243

Column: CAS-116-3066-s010.xlsx-Skin_down-Skin_M_191
Genes (432): AAMP ABCD4 ABT1 ACADL ACCS ACTL10 AGAP9 AIMP2 AKAP11 ALDH2 ALYREF ANKAR AP1B1 APAF1 ARMC2 ARPC5L ASCC2 ATOX1 B3GALT6 BABAM2 BAK1 BCL2L12 BLCAP BRMS1 BTBD8 BUD23 C11orf98 C12orf43 C1orf198 CAD CALML4 CBX1 CCDC148 CCDC152 CCDC66 CCT8 CDC42EP1 CDK16 CDK5RAP1 CEACAM19 CEP19 CEP68 CERS5 CHCHD6 CHD7 CHIC1 CHP1 CIAPIN1 CINP CKAP4 CLP1 CLPTM1L CNOT11 CNOT9 COA4 COMMD9 COPA COPG1 COPS7A COPZ1 CORO1C CREBZF CRPPA CS CUBN CYC1 CYSLTR1 DCAF7 DCPS DCTN5 DDB1 DDX28 DDX39B DDX41 DDX49 DDX51 DGUOK DHODH DHRS13 DHRS7B DHX37 DIABLO DIAPH1 DNAAF11 DNAAF5 DNAI4 DNAJC11 DNPEP DOHH DRG1 DSN1 DUS3L DUT DZANK1 EFTUD2 EHBP1 EI24 EIF1AD EIF2AK1 EIF2B5 EIF3B EIF3C EIF3CL EIF3I EIF4A3 EIF5A EIF6 ELAC2 EMC3 ERAL1 ESS2 EXOC6 EXOSC4 EXOSC5 EXT2 FAM13C FAM161A FAM161B FAM174C FAM222B FASTKD4 FIBP FIG4 FJX1 GALE GANAB GATAD1 GCN1 GET1 GNPDA1 GOLGA3 GORASP2 GRK6 HDGF HK1 HMGB2 HNRNPAB HNRNPL HNRNPM HPS3 HSD17B10 HSPBP1 IDH3B IER3 IFT81 ILF3 IMP3 IMP4 IMPG2 INTS15 IPO4 ISG20L2 ITGA3 ITPA JMJD8 KARS1 KBTBD3 KCNJ14 KDM1A KLHDC4 KPNA1 LAS1L LETM1 LMAN2 LRRC47 LSM10 MACROH2A1 MANBA MAP2K3 MAP3K6 MED14 MED19 MEPCE MFN2 MIEF1 MLLT3 MNS1 MORC2 MPDU1 MPLKIP MRM2 MRPL14 MRPL17 MRPL2 MRPL4 MRPL52 MRPS12 MRPS15 MRPS16 MSTO1 MTA2 MTX1 MYBBP1A NAIF1 NAT10 NBPF1 NDUFA10 NDUFS2 NDUFV1 NEIL2 NEK1 NELFCD NHP2 NLE1 NOC2L NOC4L NOL6 NOP9 NPHP1 NR2C1 NSFL1C NSUN5 NUDC NUP188 NUP93 NUTF2 OTUB1 P2RY11 P4HB PA2G4 PABIR3 PARP11 PARP6 PCSK7 PDCD11 PDF PELP1 PEMT PES1 PEX26 PEX5 PFAS PFN1 PGAM5 PIGP PITHD1 PITX1 PLAGL2 PLEKHG3 PMPCA PNISR POLE3 POLI POLR1A POLR1G POLR3A POR PPARD PPARGC1B PPIA PPME1 PPP1CA PPP1R7 PPP4C PRDX6 PRELID1 PRKAG1 PRMT1 PRMT5 PRPF19 PRPF31 PRPF4 PSIP1 PSMB2 PSMB3 PSMB5 PSMB6 PSMC3 PSMC4 PSMD11 PSMD2 PSMD8 PSMD9 PSME3 PTBP1 PTPDC1 PUF60 R3HDM4 RAB5IF RABGGTA RAD9B RAE1 RAPGEF2 RBBP4 RBX1 RFC2 RHBDD2 RHBDF2 RIC8B RNF38 RNPS1 RPA1 RPS6KA1 RPS6KC1 RPUSD2 RRP1 RRP12 RRP36 RSRP1 RTCB RTTN SAXO2 SEC31A SELENOP SENP3 SHB SIL1 SIRT6 SLC16A8 SLC19A1 SLC20A2 SLC25A10 SLC25A22 SLC25A44 SLC25A5 SLC35A2 SLC35B3 SLC35E1 SLC35E3 SLC39A3 SLC50A1 SLC7A5 SMARCA4 SMARCB1 SMOX SMYD5 SND1 SNRPB SNU13 SPEF2 SPG21 SPMIP4 SRR SRSF9 SRXN1 SSRP1 SSU72 STOML2 STX6 SURF2 SURF6 SYNGR2 SYT15 TAF15 TBC1D8B TBL3 TCTN1 TDRD7 TEAD4 TEX22 TFPT THOC6 THSD1 TIA1 TIMM10 TIMM10B TIMM13 TIMM23 TIMM44 TLL1 TMEM147 TMEM208 TMEM214 TMEM221 TMEM245 TMEM253 TOMM22 TOMM40 TOMM6 TOX4 TPP1 TRAPPC1 TRAPPC3 TRAPPC9 TRIM25 TRIM52 TRIQK TRPC1 TRUB2 TSEN2 TSSC4 TTC21A TTC21B TTC4 TTLL9 TUBA1C TUBB2A TUBB2B TUBB4B TUBG1 TUFM TXNL4A UBALD1 UBE2L3 UBE2O UFSP1 UQCC4 URB1 USP5 USP51 UST VAC14 VARS1 VCP VDAC1 VDAC2 WDR11 WDR18 WDR93 WDSUB1 XPO6 XRCC5 XRCC6 YIPF1 ZBTB26 ZBTB38 ZDHHC12 ZMAT1 ZNF177 ZNF280D ZNF302 ZNF346 ZNF354C ZNF438 ZNF491 ZNF532 ZNF559 ZNF584 ZNF680 ZNF83 ZNF84 ZSCAN29

Column: CAS-116-3066-s010.xlsx-Skin_down-Skin_M_21
Genes (652): AAR2 AATF ABCF3 ABHD14B ABRAXAS1 ACO2 ACTR1A ACY1 ADAM17 ADAR ADIPOR2 ADPRS ADRB2 AGL AKAP1 AKT2 ALDH18A1 ALKBH5 AMACR AMBRA1 AMIGO3 AMMECR1L ANAPC4 ANKH ANKRD10 ANKS1A AP1M1 AP2A1 AP2M1 AP4B1 AP5Z1 APH1A ARAF ARB2A ARF1 ARF3 ARHGAP18 ARHGAP23 ARHGDIA ARID1B ARMH3 ARPC4 ATF3 ATF5 ATG101 ATG7 ATG9A ATP2A2 ATP5F1A ATP5F1B ATP5MC3 ATP6AP1 ATP6V0B ATP6V0C ATP6V0D1 ATP9B ATRAID ATXN2L AVIL AVPI1 B3GALT4 B3GNT8 BAG1 BAG3 BAG6 BCAP31 BCKDHA BCKDK BCL7A BCL7C BCL9L BHLHE40 BICRA BIVM BKGD BLOC1S3 BLOC1S4 BORCS8-MEF2B BPGM BRD1 BRD2 BRD4 BRD8 BRK1 BSDC1 BTG2 C11orf68 C17orf75 C1orf226 C6orf47 C8orf58 CAMTA2 CAPS2 CARM1 CASP9 CASTOR2 CCDC137 CCDC34 CCDC9 CDKN1A CELF1 CEP43 CEP57L1 CETN2 CFAP184 CFAP44 CFAP54 CHD8 CHERP CHMP4B CIART CIZ1 CLPTM1 CLSTN1 CLTB COMT COQ3 COQ7 COX5A CPAP CPNE1 CRY2 CSNK2B CSRNP1 CTDNEP1 CTDP1 CTSA CTSD CYP3A7 DAG1 DAXX DCAF6 DCBLD2 DCTN1 DCTN2 DDIT3 DDX31 DDX54 DEMA1 DHX30 DHX8 DMTF1 DMTN DNAJB1 DNAJC28 DNM2 DNTTIP1 DPCD DPP9 DRC9 DROSHA DTX2 DUS2 DUSP1 DUSP10 DUSP5 DVL2 DYNLL2 DZIP3 EARS2 ECHDC1 EEF2 EEFSEC EFCAB11 EFNA1 EGR1 EHD1 EIF3A EIF4ENIF1 EIF4H ELK1 ELL ENOX2 EPHA2 EPS15L1 ETS2 EXO5 FADD FAIM FAM131A FBXL14 FGD1 FH FHL3 FOS FOSB FOSL2 FOXO3B FOXO4 FOXRED2 FTSJ3 FXR2 FZR1 GABARAP GARIN4 GAS2L1 GBF1 GCC1 GET3 GGTA1 GIT1 GKAP1 GNA11 GNB1 GNB2 GNB5 GOLGA2 GOT2 GPATCH3 GPKOW GPN2 GPR108 GPR180 GRK2 GRN GSK3A GTF2F1 GTF2I GTF2IRD1 GTF3C5 GTPBP1 H1-0 H1-10 H2AJ H3-3B HAMP HARS1 HAS1 HCFC1 HDAC3 HDHD5 HDLBP HES1 HLTF HMCES HNRNPA0 HNRNPA1L2 HSPA1A HSPA1B HSPA6 ID1 ID2 ID3 IDH2 IER2 IER5 IFT80 IFT88 IL6R ILRUN IMMT INPP5K INTS5 IRF2BP1 ITPKC ITPRIP JAGN1 JARID2 JUN JUNB JUND KANK1 KANTR KAT2B KBTBD4 KCNJ11 KCTD21 KCTD5 KDELR1 KDM2A KDM6B KEAP1 KHSRP KIAA2013 KIF1C KITLG KLF12 KLF6 KLRF1 KPNA6 LAMP1 LARP1 LITAF LONP1 LRPAP1 LRRC41 LRRC66 LRRC8A LRRFIP2 LSM14B LXN MAD1L1 MAML3 MANSC1 MAP10 MAP2K7 MAP4 MAP7D1 MAPDA MAPK3 MAPK7 MARK4 MAX MCCC2 MCL1 MDH2 MED26 MED27 METRNL METTL25 MIDN MIF4GD MISO1 MLX MMP15 MOB2 MOB3A MPHOSPH9 MPV17L2 MRM3 MROH6 MRPL37 MRPL40 MRPL49 MRPL55 MRPS18A MRPS18B MRTFA MSANTD2 MSANTD4 MTBP MTCH2 MTRF1 MUL1 MYC MYO18A NAB2 NAPA NAPRT NBDY NBL1 NBPF20 NCKIPSD NCSTN NDUFA9 NDUFV3 NECTIN2 NEK11 NELFA NENF NEU1 NFATC1 NFATC2 NFE2L1 NFIC NFKBIA NFKBIB NKAIN1 NKIRAS2 NNT NOS1AP NPIPA7 NR2C2AP NR4A1 NR4A2 NR4A3 NRARP NRBP1 NRF1 NRM NSL1 NT5C2 NTMT1 NUDCD3 NUDT6 NUP62 ORMDL2 ORMDL3 OSGEPL1 OTUD5 PALMD PCCB PCDHGC3 PDCD6 PDLIM2 PEA15 PEF1 PEG3 PEPD PER1 PER2 PEX14 PFN4 PGD PHF13 PHKB PIGS PIM3 PINK1 PLA2G15 PLEKHB2 PLPBP PLXNB2 PMS1 PNRC1 POLH POLR2E PPP1R11 PPP1R15A PPP1R9B PPP2R1A PPP2R5D PRCC PRKACA PRKCSH PROSER1 PRPF3 PRPF6 PRR13 PRRC2A PRRC2C PSEN2 PSENEN PSMC5 PTDSS1 PTPN1 PTPN23 PTPRA PTRH1 PWWP2B RAB11B RAB1B RAB5C RANBP3 RASGEF1B RAVER1 RBKS RBM14-RBM4 RBM42 RCBTB1 RCBTB2 RELA RETREG2 RFFL RGS12 RHOC RHOG RMC1 RNASEH1 RNASEK RND3 RNF10 RNF187 RNF19B RNF214 RNF4 RNF40 RNF5 RNH1 ROM1 RPGRIP1 RPGRIP1L RRP8 RTL8A RTL8B RTN4IP1 RUBCN SAFB SAFB2 SAMD4B SAMD9 SAMM50 SART1 SART3 SAXO6 SCAF1 SCAF4 SCAI SCAMP3 SCAMP4 SCAND1 SDF4 SDHA SEC13 SEC23B SEPTIN9 SERTAD1 SERTAD3 SETDB2 SF3A2 SF3B2 SH3GL1 SH3PXD2A SIK3 SIPA1L1 SIRPA SLC10A3 SLC25A1 SLC25A25 SLC35A4 SLC35B4 SLC35E4 SLF1 SMAP2 SMG6 SMPD1 SNAI2 SNRK SNRPA SNX12 SNX17 SNX27 SOX12 SPATA7 SPEN SPIN3 SPRYD3 SRPRA SSH1 SSR2 STIM1 STK40 STOML1 STRN4 STUB1 STX11 STX5 SUFU SUMF2 SYNJ2BP SYT5 SYVN1 TADA2B TALDO1 TATDN3 TBC1D10B TBC1D25 TBL1X TBL2 TEDC1 TEX9 TFAP4 TFE3 TGIF1 THBD THRB TICAM1 TIMM17B TKT TM9SF1 TMEM115 TMEM131 TMEM179B TMEM182 TMEM201 TMEM243 TMEM248 TMEM67 TNF TNFAIP3 TOLLIP TOM1 TOP3A TPRA1 TRAF2 TRAM1L1 TRDMT1 TREX1 TRIB1 TRIM11 TRIM26 TRIM28 TRNAU1AP TSGA10 UBA1 UBALD2 UBAP2 UBE2I UBE2M UBE2R2 UBE2V1 UBOX5 UBTD1 UBTF ULBP1 ULK2 UPF1 UQCRC1 UQCRC2 USP27X USP39 USP42 VPS28 VPS33B VPS37C VPS53 VPS72 WDR82 WDR83OS WDTC1 WHR1 WIZ XPNPEP1 ZBTB45 ZBTB7A ZC3H12A ZC3H3 ZDHHC21 ZFP36 ZFP36L1 ZFP36L2 ZFP69 ZFPM1 ZMAT5 ZNF10 ZNF213 ZNF233 ZNF235 ZNF276 ZNF282 ZNF300 ZNF324 ZNF324B ZNF331 ZNF37A ZNF391 ZNF394 ZNF396 ZNF415 ZNF490 ZNF493 ZNF574 ZNF596 ZNF621 ZNF641 ZNF646 ZNF667 ZNF672 ZNF678 ZNF708 ZNF738 ZNF746 ZNF75D ZNF777 ZNF837 ZNF865 ZNF883 ZNRD2 ZSCAN16 ZSCAN18 ZSCAN30 ZSWIM1

Column: CAS-116-3066-s010.xlsx-Skin_down-Skin_M_24
Genes (946): AAMP AARS1 AARSD1 ABCC1 ABCD4 ABCF2 ABHD16A ABHD16B ABT1 ACADL ACCS ACOT7 ACTL10 ADAT3 ADCK5 ADD3 ADISSP ADRM1 AGAP9 AHSA1 AIMP2 AKAP11 AKT1S1 ALDH2 ALG3 ALYREF ANKAR ANKMY2 ANKRD36 ANKRD36B ANKRD36C ANTKMT AP1B1 AP2A2 AP3B1 AP3M1 AP4M1 APAF1 APEH ARHGAP12 ARL10 ARL2 ARL8A ARMC2 ARMC6 ARPC5L ASCC2 ASNS ATAD3A ATIC ATOX1 ATP5F1D ATP6V1E1 AURKAIP1 B3GALT6 B4GALNT4 B4GALT2 B9D1 BABAM2 BAK1 BANF1 BAX BCL2L12 BDH2 BLCAP BOP1 BORCS8 BRMS1 BSG BTBD8 BUD23 C11orf24 C11orf98 C12orf43 C16orf46 C19orf25 C19orf47 C19orf81 C1orf198 C5orf63 C6orf136 C6orf141 C8orf82 CACNB3 CAD CALM3 CALML4 CALR CAMKMT CAMTA1 CANT1 CANX CAPZB CBX1 CCDC124 CCDC148 CCDC152 CCDC167 CCDC61 CCDC66 CCDC71 CCDC85B CCS CCT3 CCT5 CCT7 CCT8 CDC14A CDC42EP1 CDIPT CDK16 CDK20 CDK5RAP1 CEACAM19 CEP19 CEP68 CERS1 CERS5 CFL1 CHCHD6 CHD7 CHIC1 CHID1 CHMP1A CHMP7 CHP1 CHRNA5 CIAPIN1 CINP CKAP4 CKB CLEC16A CLP1 CLPB CLPP CLPTM1L CNOT11 CNOT9 CNPPD1 COA3 COA4 COG5 COLGALT1 COMMD9 COPA COPG1 COPS6 COPS7A COPZ1 COQ9 CORO1C CPD CPNE7 CPT1C CREBL2 CREBZF CRELD2 CROCC CRPPA CRTC2 CRYZ CS CTBP1 CTPS1 CTU1 CUBN CUEDC2 CYB561D2 CYC1 CYSLTR1 DAD1 DCAF7 DCPS DCTN5 DCTPP1 DDB1 DDOST DDX19A DDX28 DDX39B DDX41 DDX49 DDX51 DEDD DEXI DFFA DGAT1 DGUOK DHFR DHODH DHRS13 DHRS7B DHX34 DHX37 DHX9 DIABLO DIAPH1 DMAC2 DMGDH DNAAF11 DNAAF4 DNAAF5 DNAI4 DNAJB12 DNAJC11 DNAJC30 DNLZ DNMT1 DNPEP DOHH DPM2 DPP3 DRAP1 DRG1 DRG2 DSN1 DTNBP1 DUS3L DUT DYNC1LI2 DYNC2I2 DZANK1 ECE2 EEF2KMT EFTUD2 EHBP1 EHMT2 EI24 EIF1AD EIF2AK1 EIF2B5 EIF3B EIF3C EIF3CL EIF3I EIF4A3 EIF5A EIF6 ELAC2 ELAVL1 EMC10 EMC3 EMC8 ENDOG ENTR1 ENTREP3 EPB41L4B EPN1 ERAL1 ERI3 ERMAP ERP44 ESS2 EXOC6 EXOSC4 EXOSC5 EXT2 EXTL2 FAAP100 FAM13C FAM161A FAM161B FAM171A2 FAM174C FAM219A FAM221A FAM222B FAM234A FAM50A FAM89B FANCC FANCL FARS2 FARSA FASTKD4 FBXL15 FBXO25 FBXW5 FGFBP3 FIBP FIG4 FJX1 FKBP1A FKBP4 FKBP8 FLII FOCAD FUT8 FZD9 GABRE GADD45GIP1 GALE GANAB GART GATAD1 GATAD2B GCN1 GDF1 GDI1 GDPD1 GEMIN8 GET1 GLA GLTPD2 GNPDA1 GNPTAB GOLGA3 GOLGA6L4 GOLGA8N GOLGA8R GOLGA8S GORASP2 GOSR2 GP1BB GPR137 GPRASP2 GRK6 GTPBP2 GYS1 HAX1 HDGF HERPUD1 HEXIM1 HGH1 HK1 HM13 HMGB2 HNRNPAB HNRNPL HNRNPM HPS3 HSD11B1L HSD17B10 HSP90B1 HSPA5 HSPBP1 HTRA2 HYAL3 HYOU1 ICA1 ICMT IDH3B IER3 IFT81 IGSF9B ILF3 IMP3 IMP4 IMPDH1 IMPG2 INAFM1 INTS15 INTS4 INTS9 IPO13 IPO4 ISG20L2 IST1 ITGA3 ITPA JMJD4 JMJD8 KARS1 KBTBD3 KCNJ14 KDM1A KHK KLC1 KLC2 KLHDC4 KPNA1 L3MBTL2 LAGE3 LAMTOR1 LAPTM4B LARS1 LAS1L LBHD1 LEMD2 LETM1 LIME1 LIPT2 LMAN2 LMNB2 LPIN3 LRFN1 LRFN3 LRRC24 LRRC45 LRRC47 LRWD1 LSM10 LYRM4 M6PR MACROH2A1 MAD2L1BP MANBA MAP2K2 MAP2K3 MAP3K11 MAP3K6 MBLAC1 MCAT MED14 MED15 MED19 MEPCE MESD METTL13 METTL26 MFN2 MIEF1 MKNK2 MLF2 MLLT1 MLLT3 MLST8 MMACHC MMP24OS MNS1 MON1A MORC2 MPDU1 MPG MPI MPLKIP MPV17 MRM2 MRPL10 MRPL14 MRPL17 MRPL2 MRPL20 MRPL23 MRPL24 MRPL38 MRPL4 MRPL41 MRPL52 MRPL54 MRPL58 MRPS12 MRPS15 MRPS16 MRPS26 MRPS34 MSTO1 MTA2 MTMR12 MTX1 MYBBP1A MYG1 NAA10 NABP2 NAIF1 NAP1L4 NAT10 NBAS NBPF1 NCDN NCLN NDUFA10 NDUFAF3 NDUFS2 NDUFS7 NDUFV1 NEIL2 NEK1 NELFB NELFCD NEMP2 NGRN NHLRC3 NHP2 NICOL1 NLE1 NME3 NOC2L NOC4L NOL6 NOP9 NPHP1 NPM3 NPRL3 NPW NR1H2 NR2C1 NR2F6 NSD2 NSFL1C NSMCE1 NSUN4 NSUN5 NT5C NUBP2 NUDC NUP188 NUP93 NUTF2 NYAP1 OAZ1 ODF2 OFD1 ORC2 OTUB1 P2RY11 P3H4 P4HB PA2G4 PABIR3 PACC1 PAFAH1B3 PAK2 PAOX PAQR4 PARP1 PARP11 PARP6 PCID2 PCIF1 PCMTD2 PCSK7 PDCD11 PDF PDIA3 PDIA4 PDIA6 PEAK3 PELP1 PEMT PES1 PEX26 PEX39 PEX5 PFAS PFN1 PGAM5 PIGP PIGU PIN1 PINX1 PIP5K1A PITHD1 PITX1 PLAGL2 PLCB3 PLEKHG3 PLEKHH3 PLEKHJ1 PMPCA PNISR PNKP PNPO POLD1 POLD2 POLDIP2 POLE3 POLI POLR1A POLR1G POLR3A POMGNT1 POP7 POR PPAN PPARD PPARGC1B PPIA PPIL6 PPM1G PPME1 PPP1CA PPP1R16A PPP1R7 PPP4C PRADC1 PRDX6 PREB PRELID1 PRKAG1 PRMT1 PRMT5 PRPF19 PRPF31 PRPF4 PRR19 PRR7 PSIP1 PSMB2 PSMB3 PSMB5 PSMB6 PSMC3 PSMC4 PSMD11 PSMD2 PSMD3 PSMD8 PSMD9 PSME3 PTBP1 PTPDC1 PUF60 PUS1 PVR PXYLP1 PYCR3 R3HDM4 RAB3A RAB5IF RABAC1 RABGGTA RABIF RAD51B RAD9B RAE1 RAPGEF2 RBBP4 RBM14 RBM19 RBM4 RBM43 RBX1 RCC1 RCCD1 REX1BD REXO4 RFC2 RGL2 RHBDD2 RHBDD3 RHBDF2 RIC8B RILPL1 RITA1 RNASE13 RNF113A RNF123 RNF38 RNPS1 RPA1 RPAP1 RPN1 RPN2 RPP25 RPRML RPS19BP1 RPS6KA1 RPS6KC1 RPUSD2 RRBP1 RRP1 RRP12 RRP36 RRP9 RSRP1 RTCB RTL8C RTTN RUSC1 RUVBL1 RUVBL2 SAC3D1 SAE1 SARS2 SAT2 SAXO2 SCFD2 SCN2B SCYL1 SDF2 SDF2L1 SDHAF1 SEC31A SEC61A1 SELENOP SENP3 SEPTIN3 SF1 SFXN2 SGTA SH3BGRL3 SHB SIGMAR1 SIL1 SIRAL1 SIRT6 SLC16A8 SLC19A1 SLC20A2 SLC25A10 SLC25A19 SLC25A22 SLC25A44 SLC25A5 SLC26A5 SLC27A5 SLC35A1 SLC35A2 SLC35B3 SLC35D4 SLC35E1 SLC35E3 SLC35G1 SLC38A12 SLC38A7 SLC39A3 SLC39A7 SLC48A1 SLC50A1 SLC52A2 SLC5A6 SLC5A9 SLC7A5 SLFNL1 SLX1A SLX9 SMARCA4 SMARCB1 SMG9 SMIM12 SMOX SMYD5 SNAPC2 SNAPIN SND1 SNF8 SNRPB SNU13 SPAG7 SPATA31H1 SPATA33 SPCS2 SPEF2 SPG21 SPMIP4 SPNS1 SRM SRR SRRD SRSF4 SRSF9 SRXN1 SSNA1 SSRP1 SSU72 STAT6 STIP1 STK11 STK31 STOML2 STX6 SUPT4H1 SUPT5H SURF2 SURF4 SURF6 SWT1 SYCE1L SYMPK SYN1 SYNGR2 SYT15 SYT3 TAF15 TAF6 TARS1 TARS2 TBC1D8B TBL3 TCOF1 TCTN1 TDRD7 TEAD4 TESK1 TEX22 TFDP2 TFPT TGFBR3L THADA THAP4 THEM6 THOC6 THOP1 THSD1 THTPA TIA1 TIMM10 TIMM10B TIMM13 TIMM22 TIMM23 TIMM44 TIMM50 TLE5 TLL1 TMBIM6 TMCC2 TMED9 TMEM11 TMEM147 TMEM160 TMEM161A TMEM17 TMEM186 TMEM208 TMEM214 TMEM216 TMEM221 TMEM237 TMEM245 TMEM253 TMUB1 TMX2 TOMM22 TOMM40 TOMM6 TONSL TOX4 TPBGL TPGS1 TPP1 TRADD TRAP1 TRAPPC1 TRAPPC3 TRAPPC4 TRAPPC5 TRAPPC9 TRIM25 TRIM27 TRIM52 TRIQK TRIR TRMT1 TRPC1 TRUB2 TSEN2 TSR3 TSSC4 TTC21A TTC21B TTC27 TTC4 TTL TTLL11 TTLL5 TTLL9 TUBA1B TUBA1C TUBB TUBB2A TUBB2B TUBB4B TUBG1 TUBGCP4 TUFM TUSC1 TWF2 TXNDC16 TXNL4A U2AF2 UBALD1 UBE2L3 UBE2O UBE2Q1 UBQLN4 UBXN6 UCN UFSP1 UQCC4 URB1 URM1 USB1 USP5 USP51 UST VAC14 VARS1 VCP VDAC1 VDAC2 VPS16 VPS26C WBP2 WDR11 WDR18 WDR4 WDR46 WDR73 WDR74 WDR77 WDR93 WDSUB1 XAB2 XKR6 XKR8 XPO5 XPO6 XRCC5 XRCC6 YARS1 YDJC YIF1A YIF1B YIPF1 YIPF3 YY1AP1 ZBTB12 ZBTB26 ZBTB38 ZBTB42 ZC3H18 ZDHHC12 ZFP69B ZFPL1 ZMAT1 ZNF177 ZNF205 ZNF263 ZNF280D ZNF302 ZNF346 ZNF354C ZNF414 ZNF438 ZNF444 ZNF467 ZNF491 ZNF532 ZNF558 ZNF559 ZNF576 ZNF579 ZNF580 ZNF584 ZNF622 ZNF680 ZNF696 ZNF74 ZNF768 ZNF771 ZNF787 ZNF83 ZNF84 ZSCAN29

Column: CAS-116-3066-s010.xlsx-Skin_down-Skin_M_376
Genes (130): ADCY3 ADI1 AKNAD1 ALDH6A1 ALPK1 ANGPTL4 APOL6 ATL1 BCL3 BDKRB2 BIRC3 BTD CALCA CASP4 CCL2 CCL20 CCM2 CCNDBP1 CEMIP2 CENPO CHSY1 CISH CYBC1 DDX60 DHTKD1 DISP1 DTX3L DUSP22 EDEM2 EHBP1L1 FAM20C FAM217B FFAR2 FHL2 FSCN1 GALNT18 GBP1 GPD1L GPR68 HAPLN3 HELZ2 HMSD HOGA1 HRH1 IER5L IFI16 IFIH1 IFNGR1 IFNGR2 IL10RB IL13RA1 IL17C IL1A IL20 IL4R IRAK2 IRF1 IRF9 KSR1 LENG9 LIF MAP3K14 MDFI MYD88 NAMPT NDRG3 NFKB2 NFKBID NFKBIE NOD1 NUAK1 OSMR PARP12 PARP9 PDGFC PGS1 PKDREJ PLAU PLIN2 PPM1F PPP1R18 PSTK PTP4A3 PYGL RAB27A RABGAP1L RAP1B RBM20 RELB REPS2 RIGI RIN2 RTN4RL2 SBNO2 SECTM1 SERPINB1 SERPINE1 SFI1 SH2D5 SHC1 SHMT1 SKIDA1 SLC25A38 SLC39A1 SLC39A14 SLC9A1 SNX33 SOD2 SP110 SSBP3 STAT1 STAT3 TGFB1 TGIF2 TINF2 TLCD2 TLE4 TMBIM1 TNFAIP1 TNFRSF1A TNFRSF6B TNFSF13B TNIP2 TOR4A TP53I11 TRIM21 TRPM2 UBE2Z WTAP XRN2

Column: CAS-116-3066-s010.xlsx-Skin_down-Skin_M_378
Genes (56): ALS2 ANXA1 ANXA2 CALB1 CAPN11 CCND2 CCNP CD44 CD9 CIPC CLIC1 CNN2 CXCL16 EMP1 FAM135B GLI3 GNG5 GPNMB GRM1 GSTK1 HDAC1 KCNA2 KCNJ3 KLHL32 LCN8 LGALS3 LRRC46 LTBR MYOF MYT1 NDST3 PCDHAC2 PDLIM1 PHF24 PLEKHG6 PPM1E PTGFRN RNFT2 S100A10 S100A11 SCD5 SCN8A SLC43A1 SQOR STXBP5L TAGLN2 TOR3A TPBG TSKU TTF2 UNC79 VASP VWA5A WLS YBX3 ZP2

Column: CAS-116-3066-s010.xlsx-Skin_down-Skin_M_379
Genes (27): ACTB ACTG1 ACTN4 ATP6V0E1 CAP1 COPB2 CTNNA1 CYFIP1 DIRAS2 EIF4EBP1 ISG20 LDHAL6B MSN MYH9 MYL12A MYO1D MYO1E NXN OSGEP PAX6 RHOA SLC25A14 SRF TPM4 VCL WDR1 YWHAH

Column: CAS-116-3066-s010.xlsx-Skin_down-Skin_M_381
Genes (65): AGO2 BCR CASC3 CCDC12 CDKN2D CPLANE1 CSRNP3 CTPS2 CYTH1 DAPK3 DHFR2 DPH1 ELAC1 EMD EPOP ERF FBXL12 GUK1 HACD4 HIC2 HSF1 IFT56 IRGQ KAT8 KLF16 KLHL26 MAFG MAFK MAPKAPK2 MBD1 MEF2D MNT NARF NXF1 OGFR OVCA2 PIGB PIP4P1 PLEKHM2 PSMG3 QNG1 RAG1 RALGDS RELT RNF126 RNF14 SDHAF2 SESN2 SLC35A5 SPATA2L TCAF1 TMEM144 TMEM231 UBXN1 VPS37B WDR35 YTHDF1 ZMYND12 ZNF311 ZNF598 ZNF611 ZNF701 ZNF713 ZNF765 ZNF90

Column: CAS-116-3066-s010.xlsx-Skin_down-Skin_M_529
Genes (113): ACACA ACLY AMER1 ANKRD52 AP3D1 AREL1 ARHGEF11 ASXL2 BAHD1 BLTP2 BTBD7 C11orf65 C8orf33 CBL CDC42BPB CFAP20 CIC CMC1 CMTM4 COG8 CRAMP1 CSNK1D DCAF11 DCP1A DNAJC14 DNAJC5 DSTYK EP400 EXTL3 FLNB FOXK1 GOSR1 GPR107 HDAC4 HERC2 HIRA IGF1R IL17RA IP6K1 IPO9 IRAK1 KCTD2 KLHDC10 LRRC20 LZTS2 MAML1 METTL16 METTL23 MFHAS1 MGRN1 MICAL3 MT-ND5 MTF1 MTOR MTSS2 NAA60 NCOR2 NDST1 NMT1 NSD1 OPA3 PANK2 PCDHGC4 PDPK1 PEDS1-UBE2V1 POLDIP3 POLR3H PON2 PORCN PRKAR2A PRKCA PRRC2B PTPA RAI1 REPIN1 RGP1 RNF24 SBNO1 SEC24C SEMA4C SETD1B SKI SLC7A1 SMARCC2 SMC1A SNX19 SNX30 SOCS7 SON SRCAP SREBF1 STIMATE SYNGAP1 TEP1 TEX261 TMPPE TNRC18 TOB2 TRAPPC10 TRPC4AP TSPAN9 TXLNA UBN1 UCK2 UGGT1 URGCP WASF2 WDR5 YKT6 ZBED4 ZMIZ1 ZNF592 ZNF805

Column: CAS-116-3066-s010.xlsx-Skin_down-Skin_M_604
Genes (39): ALKBH2 APEX1 BCL7B BEND3 CDKN2C CTU2 CYP27B1 DHX33 DIS3L DPH2 E2F4 EMG1 FTSJ1 HPDL IFRD2 MIIP MRPS17 NAT9 NOP16 NOP2 NOP56 NSUN2 PCYOX1 PDCD2L POLR1C POP1 QSOX2 RRP1B SRA1 SRSF2 TAP2 TASOR2 TOMM40L TRAF3 TRMT61A UBE2G2 URB2 USP36 ZPR1

Column: CAS-116-3066-s010.xlsx-Skin_down-Skin_M_663
Genes (21): AIMP2 CCT8 DRG1 EIF3C EIF3CL EIF3I EMC3 HNRNPM KARS1 NUDC NUP93 PRDX6 SLC25A5 SPG21 TAF15 THSD1 VDAC1 VDAC2 XRCC5 XRCC6 YIPF1

Column: CAS-116-3066-s010.xlsx-Skin_down-Skin_M_669
Genes (11): CALR CANX CPD ERP44 HSP90B1 HSPA5 MESD PAK2 PDIA4 PDIA6 SPCS2

Column: CAS-116-3066-s010.xlsx-Skin_down-Skin_M_7
Genes (350): ABL1 ACTB ACTG1 ACTN4 ADCY3 ADCY7 ADI1 ADM AGBL2 AKNAD1 ALDH6A1 ALKAL2 ALPK1 ALS2 ANGPTL4 ANXA1 ANXA2 APOL2 APOL6 AR ARID5B ASB9 ASXL1 ATL1 ATP6V0E1 B4GALT1 BATF2 BCL3 BDKRB2 BIRC3 BPHL BPNT1 BTD BTN2A2 BTN3A1 BTN3A2 BTN3A3 CALB1 CALCA CAP1 CAPN11 CASP10 CASP4 CCDC171 CCDC191 CCKBR CCL2 CCL20 CCM2 CCND2 CCNDBP1 CCNP CD44 CD9 CDC42EP4 CEBPB CEBPD CEMIP2 CENPO CFAP43 CHSY1 CIPC CISH CLCF1 CLIC1 CMPK2 CNN2 COL16A1 COPB2 CRISPLD2 CSAG3 CTNNA1 CXCL16 CYBC1 CYFIP1 DDX60 DDX60L DHTKD1 DHX58 DIRAS2 DISP1 DPF1 DSE DTX3L DUSP22 EDA2R EDEM2 EHBP1L1 EIF2AK2 EIF4EBP1 EMP1 ENOSF1 EPGN EPSTI1 ERAP1 EVA1C EXOC3L1 FAM111A FAM135B FAM20C FAM217B FFAR2 FHL2 FSCN1 FSTL3 GADD45A GADD45B GALNT18 GBP1 GBP4 GFPT2 GLI3 GNG5 GPD1L GPNMB GPR153 GPR68 GRINA GRM1 GSAP GSTK1 HAPLN3 HDAC1 HELZ2 HERC6 HFE HMOX2 HMSD HOGA1 HRH1 IER5L IFI16 IFI27 IFI35 IFI44 IFI44L IFI6 IFIH1 IFIT1 IFIT2 IFIT3 IFNGR1 IFNGR2 IL10RB IL13RA1 IL17C IL1A IL1R1 IL20 IL33R IL4R IQCC IRAK2 IRF1 IRF9 ISG15 ISG20 KCNA2 KCNJ3 KLHL32 KSR1 LCN8 LDHAL6B LENG9 LGALS3 LIF LRRC46 LTBR MAFF MAP3K14 MDFI MEDAG MGAT1 MSN MT1A MT1E MT1F MT1G MT1H MT1M MT1X MT2A MTHFD2 MX1 MYD88 MYH9 MYL12A MYO1D MYO1E MYOF MYT1 NAB1 NAMPT NDRG3 NDST3 NFIL3 NFKB2 NFKBID NFKBIE NNMT NOD1 NUAK1 NUMBL NXN OAS1 OAS2 OAS3 OASL OSGEP OSMR PARP10 PARP12 PARP14 PARP9 PATL2 PAX1 PAX6 PCDHAC2 PCSK1 PDGFC PDLIM1 PDPN PGS1 PHC2 PHETA2 PHF24 PKDREJ PLAGL1 PLAU PLEKHG4 PLEKHG6 PLIN2 PPM1E PPM1F PPP1R18 PRDM10 PRELID2 PSTK PTGFRN PTP4A3 PTX3 PXN PYGL RAB27A RAB40B RABGAP1L RAP1B RASA3 RASD1 RBM20 RELB REPS2 RHOA RIGI RIN2 RNF122 RNFT2 RSAD2 RSPH3 RTN4RL2 RTP4 RUFY4 S100A10 S100A11 S1PR2 SAMD9L SAT1 SBNO2 SCD5 SCN11A SCN8A SECTM1 SERPINB1 SERPINE1 SERPINF2 SFI1 SH2D5 SHC1 SHMT1 SKIDA1 SLC25A14 SLC25A38 SLC39A1 SLC39A14 SLC43A1 SLC9A1 SLCO4A1 SLFN12 SNX33 SOD2 SP110 SPICE1 SQOR SRF SSBP3 STAT1 STAT3 STIM2 STOM STXBP5L TAGLN2 TGFB1 TGIF2 TINF2 TLCD2 TLE4 TLR3 TMBIM1 TNFAIP1 TNFRSF14 TNFRSF1A TNFRSF6B TNFSF13B TNIP2 TOR3A TOR4A TP53I11 TPBG TPM4 TRIM21 TRIM22 TRIM34 TRIM45 TRIM6 TRPM2 TSKU TTF2 UAP1 UBA7 UBE2E3 UBE2Z UBQLNL UNC79 VASP VCL VWA5A WDR1 WLS WNT9B WTAP XAF1 XRN2 YBX3 YWHAH ZC2HC1A ZNF107 ZNF138 ZNF681 ZNF846 ZP2

Column: CAS-116-3066-s010.xlsx-Skin_down-Skin_M_71
Genes (873): A2ML1 AACS AADACL2 AARS2 ABCA12 ABCA13 ABCG2 ABHD17C ABTB3 ACAT2 ACP3 ACSS2 ACVR1B ADAMTSL3 ADGRF1 ADGRG1 ADH7 ADIPOR1 ADSS1 ADTRP AGBL3 AGRN AHRR AIG1 AJAP1 AKAP8L AKR1A1 AKR1B10 ALAD ALDH3B2 ALOX15 AMOTL1 ANKK1 ANKRD22 ANKRD40 ANXA8 AOC2 AOPEP AP1M2 AP1S1 APCDD1 APOBEC3C APOBEC3F APPL2 ARF5 ARHGAP32 ARPC2 ASAP2 ATF2 ATF6 ATP12A ATP2B4 ATP2C2 ATP6V1B2 AXIN2 B3GALNT2 B4GALNT3 BAIAP2L1 BBC3 BBLN BBOX1 BBX BCL2L13 BEND6 BEX2 BEX3 BEX4 BICD2 BIK BLNK BMI1 BMP7 BMPR1A BNC1 BNIP5 BORCS5 BSN C10orf105 C10orf67 C11orf52 C17orf100 C19orf12 C19orf33 C1orf116 C1orf210 C1orf35 C1orf74 C22orf39 C3orf52 C6orf132 CABLES1 CABP1 CACHD1 CACNA1B CADM4 CALCRL CAPG CAPN1 CAPNS2 CARD14 CARD16 CARD18 CASD1 CASP1 CASTOR1 CBLC CBR1 CBX4 CCDC125 CCDC13 CCDC134 CCDC15 CCL22 CCND1 CCNF CCNI2 CCNO CD164L2 CD1A CD1B CD1C CD1E CD207 CD82 CDA CDC50B CDCA4 CDCA7 CDCP1 CDH1 CDH22 CDH3 CDK2 CDK5 CDYL2 CELSR1 CEMIP CEP120 CEP170 CERS3 CERS4 CFAP73 CFLAR CGRRF1 CHEK2 CHI3L2 CHIT1 CHMP4C CHRM1 CHRNA3 CIDEB CKMT1A CKMT1B CLASRP CLCA2 CLDN1 CLDN4 CLEC2A CLEC5A CLK3 CLNK CLXN CNDP2 CNTF COG4 COL17A1 COL23A1 COMMD7 COQ4 COX6B2 COXFA4L3 CRABP2 CRACDL CRB1 CRB3 CRNN CRTAM CRYBG2 CSK CSNK2A1 CSRNP2 CSTA CTRL CUTC CWH43 CXADR CYB561 CYB5R2 CYP2S1 CYP3A5 CYP51A1 DAND5 DAPL1 DBP DCAF15 DCAF5 DCHS2 DCTN3 DDB2 DDHD1 DDR1 DEDD2 DEF6 DEFB1 DEFB103A DEFB4A DEPDC7 DESI1 DFFB DGCR6L DHCR24 DHCR7 DHRS1 DHRS11 DLX3 DNAH9 DNAJC15 DNAL1 DNASE2B DRGX DSC1 DSC3 DSG1 DSG3 DSP DUSP16 DYM E2F2 EBP EDARADD EDEM1 EFNA3 EFNA4 EFNB1 EFNB3 EGFR EHF EIPR1 ELOVL4 ELOVL6 ELP2 EMB EMP2 ENSA EPB41L4A EPHB6 EPHX3 ERBB2 ERFE ERG28 ERMP1 ESPL1 ESPN ESRP1 ESRP2 EXOC2 F11R F12 F2R F2RL1 FAAH2 FADS6 FAM110C FAM13B FAM162A FAM171B FAM216A FAM227A FAM89A FBXO2 FBXO27 FBXW9 FCER1A FCGBP FDFT1 FDPS FERMT1 FGF11 FGF9 FHIP1A FMO1 FOXN1 FRMD4A FRMPD1 FRRS1 FSTL4 FUT2 FUT3 FXYD3 FZD10 G6PD GALNT14 GALNT3 GAR1 GBP6 GCNT4 GCSAM GEMIN7 GFPT1 GGACT GGT6 GIGYF2 GIPC1 GJB5 GLMP GLT1D1 GM2A GNAO1 GNAT1 GPR161 GPR37 GPR39 GPR63 GPR87 GPT GPT2 GPX2 GRAMD2A GRB7 GRHL1 GRHL2 GRIP1 GSS GSTO2 GTPBP3 HAAO HACL2 HAP1 HAPLN2 HEATR5A HELT HES2 HES5 HES6 HHAT HHIPL2 HIBCH HLA-DQA2 HLA-DQB2 HLF HMG20B HMGA1 HMGCR HMGCS1 HOXA1 HOXA9 HRAS HRH3 HRNR HSD17B8 HYAL1 ID4 IDI1 IFFO2 IGFL1 IGFL4 IGSF3 IGSF9 IKBKE IL22RA2 IL33 ILDR1 ILKAP IMPA1 IMPA2 INA INAVA INHBE INKA1 INPP4A INPP5J IQANK1 IRF2BP2 IRF6 IRX2 IRX4 ISL1 ITGA2 ITGB1BP1 ITGB4 ITSN1 IVL JAK1 JPH4 JUP KAT6A KATNB1 KCNJ18 KCNK1 KCNK6 KCNK7 KCNS1 KCTD1 KCTD13 KDF1 KDM5B KHDC1 KIAA0930 KIAA1217 KIAA1671 KLC3 KLF10 KLF4 KLF5 KLK10 KLRG2 KMT2E KMT5A KREMEN1 KREMEN2 KRT14 KRT222 KRT3 KRT5 KRT77 KRT9 KRTCAP3 LAD1 LAMB3 LAMB4 LARGE2 LCE3D LCE3E LCN2 LETM2 LGALS7B LGALSL LIMCH1 LIPH LIPM LLGL2 LMO1 LMO7 LMTK3 LPAR2 LPAR3 LRG1 LRRC1 LRRC8E LSR LYPD2 LYPD3 LYPLA2 MAB21L4 MACROD1 MADCAM1 MAFB MAL2 MALL MAP2K1 MAP3K5 MAPK13 MAPK14 MAPKAPK3 MARVELD2 MAT1A MBOAT2 MBOAT7 MCF2L2 MCHR1 MDH1B MECR METTL22 MFSD2A MFSD6 MFSD6L MICAL2 MICALL1 MIDEAS MIGA1 MIPEP MKRN1 MMAB MOB3C MOXD1 MPND MPZL3 MR1 MRGBP MRPL43 MSMO1 MST1R MUC15 MVD MVK MXD1 MYH14 MYO3A NAA40 NADK2 NBR1 NDE1 NECTIN4 NEU2 NFX1 NGEF NHERF1 NHERF4 NINJ1 NIPSNAP1 NKAPL NKD2 NKX1-2 NME6 NR1D1 NR1D2 NR6A1 NRG1 NSDHL NTF4 NUB1 NUDT19 NUDT8 OLFM2 OLR1 OR5P2 OR5P3 ORAI1 OSBP OSBP2 OTX1 OVCH2 OXLD1 P3H2 PAFAH2 PAQR5 PARD6B PARD6G PCDH7 PDE4DIP PDP1 PDZK1IP1 PEDS1 PER3 PERP PEX11B PGLYRP2 PGLYRP4 PHF8 PHGDH PHYHD1 PI3 PIGO PIGV PIK3C2B PIK3C2G PIP4P2 PIP5KL1 PIR PKP1 PKP3 PLB1 PLD4 PLD6 PLEK2 PLEKHA7 PLK2 PLP2 PMF1 PMVK POF1B POLK POLN POU3F1 POU5F2 PPFIBP2 PPM1N PPP1R13L PPP1R14C PPP2R3A PPP2R3C PPP3CC PPT2 PRDX2 PRKRIP1 PRKX PROM2 PRRG4 PSAT1 PSD4 PSORS1C2 PTBP2 PTK6 PTK7 PTPRF PUM1 PXMP4 PYCARD PYDC1 PYM1 QPCT QTMAN RAB15 RAB25 RAB38 RAB39A RAB39B RAB3D RAB3GAP1 RAB6B RAB7B RAET1G RANBP10 RAP2A RASSF5 RASSF6 RBBP8NL RBM44 RDH11 RDH16 RDX REEP6 RFX5 RGS14 RHOV RIMBP2 RIMOC1 RING1 RIPK4 RNF125 RNF167 RNF185 RNF41 RNFT1 RNPEP ROBO1 RSPH14 RTF1 RTL10 S100A14 S100A7 S100A7A S100A8 S100A9 S1PR5 SACK1B SACK1C SACK1G SACK1H SAMD10 SCCPDH SCEL SCGN SCNN1A SCUBE2 SDC1 SDC4 SDR42E1 SEC23A SEL1L3 SEMA3F SEMA4A SERINC2 SERINC5 SERPINB3 SERPINB4 SERPINB5 SFN SGPP2 SH2D3A SH2D4A SH3BP1 SH3BP5L SHISA7 SIAE SIN3A SLC16A13 SLC1A6 SLC23A1 SLC25A11 SLC25A24 SLC26A8 SLC27A4 SLC2A4RG SLC34A1 SLC35F2 SLC35H1 SLC38A4 SLC38A5 SLC39A9 SLC44A3 SLC45A4 SLC4A8 SLC5A1 SLC67A1 SLC8A2 SLC9C1 SLC9D1 SLPI SLX4IP SMARCAL1 SMIM10L1 SMIM29 SMO SNX10 SOWAHB SOX21 SP6 SPIN1 SPINT1 SPINT2 SPP1 SPPL3 SPRR1A SPRR1B SPRR2A SPRR2B SPRR2D SPRR2E SPRR2F SPRR2G SPRY3 SPTSSB SQLE SREBF2 SRP68 SRRM1 ST14 ST6GALNAC2 STAP2 STK16 STK24 STRA8 STRADB STXBP2 STYK1 SUCNR1 SUDS3 SULT1E1 SUMF1 SUSD2 SUSD3 SVIL SYNJ1 SYP TACSTD2 TANC2 TAPBPL TAS1R1 TAS2R14 TAS2R20 TAX1BP3 TBC1D10A TBC1D14 TBC1D2 TBC1D22A TBC1D4 TCEA3 TDRP TECR TEF TEN1 TENM4 TENT4A TENT5B TERF1 TES TEX101 TFAP2A TFAP2C TGFA TGM4 THAP8 THRA THSD4 TKFC TLCD1 TLCD3A TLR5 TM7SF3 TMED3 TMEM102 TMEM134 TMEM141 TMEM170B TMEM187 TMEM223 TMEM238L TMEM254 TMEM40 TMEM41A TMEM45A TMEM52 TMEM61 TMEM64 TMPRSS11D TMPRSS4 TMSB15A TNFRSF19 TNFSF15 TNS4 TOB1 TOR1AIP2 TP53AIP1 TP63 TP73 TPRG1 TRAFD1 TRAPPC6A TREM2 TREML1 TRIB3 TRIM10 TRIM15 TRIM29 TRIM5 TRIP6 TRPC3 TRPV4 TRPV6 TSEN34 TSPAN14 TSPAN33 TSPEAR TSPO TTC39A TTC39B TTLL4 TUBB1 TUFT1 TUT1 TXK UBE2G1 UBL4A UBTD2 UGT1A7 UGT3A2 UNC119 USE1 USP10 UVRAG VAMP1 VAMP8 VANGL1 VANGL2 VDR VILL VMA12 VMA22 VMAC VWA2 WASHC1 WASHC4 WEE1 WNT10A WNT10B WNT16 WNT3 WNT7A WWC1 XDH XPO7 ZBED2 ZBTB7C ZBTB9 ZDHHC17 ZDHHC3 ZMYND11 ZNF185 ZNF212 ZNF296 ZNF385A ZNF470 ZNF516 ZNF552 ZNF554 ZNF562 ZNF57 ZNF583 ZNF711 ZNF750 ZNRF1 ZXDA
